Paper: PMC6862764
Gene lists read by software from the paper's tables and supplementary files (Rummagene). Names were converted to human gene symbols, whatever the organism studied; row order is not kept.

Column: 12885_2019_Article_6340.nxml--Gene
Caption: performed with SYBR green (Agilent technologies, Santa Clara, California, USA), according to manufacturer’s instructions. RPS**2**  Primers sequences used for qPCRBAI1BAXFASGankyrinKI67P21PAI1PCNAPOU5F1RPS20SRYTP53
Genes (9): ADGRB1 BAX FAS PCNA POU5F1 RPS20 SERPINE1 SRY TP53
